Paper: PMC11588233
Gene lists read by software from the paper's tables and supplementary files (Rummagene). Names were converted to human gene symbols, whatever the organism studied; row order is not kept.

Column: pone.0312192.s001.xlsx-Sheet1-1_How_many_years_of_professional-level_experience_do_you_have_as_a_natural-resource_biologist_or_manager
Genes (8): ATP13A2 GIGYF2 LRRK2 PARK7 PINK1 PRKN SNCA UCHL1
